Paper: PMC7456736
Gene lists read by software from the paper's tables and supplementary files (Rummagene). Names were converted to human gene symbols, whatever the organism studied; row order is not kept.

Column: gutjnl-2019-319354supp002.xlsx-SUPP_TABLE_4-Unnamed_10; gutjnl-2019-319354supp002.xlsx-SUPP_TABLE_4-Unnamed_18; gutjnl-2019-319354supp002.xlsx-SUPP_TABLE_4-Unnamed_26
Genes (386): ABCA9, ABLIM3, ABTB2, ACSL1, ADAMDEC1, ADAP2, ADAR, ADM, AHNAK2, AICDA, AIM2, AKT3, ALDH1A1, AMPH, ANGPTL1, ANKFY1, ANKRD22, ANXA2R, APOBEC1, APOBEC3A, APOBEC3B, APOBEC3F, APOBEC3G, APOL1, APOL2, APOL3, APOL6, AQP9, ARG2, ARHGEF3, ATF3, ATP10D, B2M, B4GALT5, BAG1, BATF2, BCL2L14, BCL3, BLVRA, BLZF1, BMAL1, BST2, BTN3A3, BUB1, C1S, C4orf33, CASP1, CASP7, CCDC92, CCL19, CCL2, CCL4, CCL5, CCL8, CCNA1, CCND3, CCR1, CD163, CD274, CD38, CD69, CD74, CD80, CD9, CDKN1A, CEBPD, CES1, CFB, CGAS, CH25H, CHMP5, CLEC2B, CLEC4D, CLEC4E, CMPK2, CNP, COMMD3, COXFA4L3, CPT1A, CREB3L3, CRP, CRY1, CTCFL, CX3CL1, CXCL10, CXCL11, CXCL8, CXCL9, CYP1B1, DCP1A, DDIT4, DDX3X, DDX60, DDX60L, DEFB1, DEPP1, DHX58, DTX3L, DUSP5, DYNLT1, EHD4, EIF2AK2, EIF3L, ELF1, ENPP1, EPAS1, EPSTI1, ERLIN1, ETV6, ETV7, EXT1, FAM241A, FBXO6, FCGR1A, FFAR2, FKBP5, FLT1, FNDC3B, FNDC4, FUT4, G6PC1, GAK, GALNT2, GBP1, GBP2, GBP3, GBP4, GBP5, GCA, GCH1, GEM, GJA4, GK, GLRX, GMPR, GPX2, GTPBP1, GTPBP2, GZMB, HEG1, HERC5, HERC6, HES4, HESX1, HK2, HLA-C, HLA-E, HLA-F, HLA-G, HPSE, HSH2D, IDO1, IFI16, IFI27, IFI30, IFI35, IFI44, IFI44L, IFI6, IFIH1, IFIT1, IFIT2, IFIT3, IFIT5, IFITM1, IFITM2, IFITM3, IFNA1, IFNAR1, IFNAR2, IFNB1, IFNGR1, IFNL1, IFNL2, IFNL3, IGFBP2, IL15, IL15RA, IL17RB, IL1R1, IL1RN, IL6ST, IMPA2, IRF1, IRF2, IRF3, IRF7, IRF9, ISG15, ISG20, JAK2, JUNB, KIAA0040, LAMP3, LAP3, LEPR, LGALS3, LGALS3BP, LGALS9, LGMN, LIPA, LMO2, LRG1, LY6E, MAB21L2, MAFB, MAFF, MAP3K14, MAP3K5, MARCKS, MASTL, MAX, MCL1, MCOLN2, MCUB, MDK, MICB, MKX, MOV10, MS4A4A, MSR1, MT1F, MT1G, MT1H, MT1M, MT1X, MTHFD2L, MX1, MX2, MYD88, N4BP1, NAMPT, NAPA, NCF1, NCOA3, NDC80, NFIL3, NMI, NOD2, NOS2, NPAS2, NRN1, NT5C3A, NUP50, OAS1, OAS2, OAS3, OASL, ODC1, OGFR, OPTN, P2RY6, PABPC4, PADI2, PARP12, PDGFRL, PDK1, PFKFB3, PHF11, PI4K2B, PIM3, PLAAT4, PLEKHA4, PLSCR1, PMAIP1, PML, PMM2, PNPT1, PNRC1, PPM1K, PRAME, PRKD2, PSMB10, PSMB8, PSMB9, PTMA, PUS1, PXK, RAB27A, RASGEF1B, RASSF4, RBCK1, RBM25, RETREG1, RGS1, RIGI, RIPK2, RNASE4, RNASEL, RNF19B, RNF24, RPL22, RSAD2, RTP4, S100A8, SAA1, SAMD4A, SAMD9, SAMD9L, SAMHD1, SAT1, SCARB2, SCO2, SEC14L2, SECTM1, SERPINB9, SERPINE1, SERPING1, SIRPA, SLC15A3, SLC16A1, SLC1A1, SLC25A28, SLC25A30, SLFN12, SLFN5, SMAD3, SNN, SOCS1, SOCS2, SOCS3, SP110, SPSB1, SPTLC2, SQLE, SSBP3, STAP1, STARD5, STAT1, STAT2, STAT3, STEAP4, STING1, SUN2, TAGAP, TAP1, TAP2, TBX3, TCF7L2, TDRD7, TENT5A, TENT5C, TFEC, THBD, TICAM1, TIMP1, TLK2, TLR3, TLR7, TLR8, TMEM140, TMEM268, TMEM51, TNF, TNFAIP3, TNFAIP6, TNFRSF10A, TNFSF10, TNFSF13B, TRAFD1, TREX1, TRIM14, TRIM21, TRIM22, TRIM25, TRIM34, TRIM38, TRIM41, TRIM5, TRIM56, TXNIP, TYMP, UBA7, UBE2L6, ULK4, UNC93B1, UPP2, USP18, VAMP5, VEGFC, WARS1, XAF1, ZBP1, ZC3HAV1, ZNF107, ZNF385B

Column: gutjnl-2019-319354supp002.xlsx-SUPP_TABLE_5-Unnamed_10; gutjnl-2019-319354supp002.xlsx-SUPP_TABLE_5-Unnamed_18
Genes (44): AIM2, APOL3, BST2, CCL4, CD274, CD80, CMPK2, CXCL11, DDX60, DDX60L, ETV7, GBP4, HERC5, HESX1, IFI16, IFI27, IFI30, IFI44, IFI44L, IFI6, IFIT1, IFIT2, IFIT3, IFITM1, IFITM3, IRF7, IRF9, ISG15, LAMP3, MX1, OAS1, OAS2, OAS3, OASL, RSAD2, RTP4, SAMD9, SAMD9L, SLC15A3, STING1, TNF, TRIM22, USP18, XAF1
